Source: Rummagene, which extracts columns of genes from supplementary tables. Genes are given as human symbols even where the study used another organism, and not in the table's order.

Genes (16): ACVR1B, BDNF, COX10, E2F3, EFNA3, FGFRL1, GPD1L, HOXA1, HOXA9, ISCU, MNT, NPTX1, P4HB, PTPN1, RAD52, SDHD
Column: gm271.nxml--Gene_symbol
Caption: of target-prediction algorithms. Several targets have been investigated to date (Figure 2 and Table **4**)  hsa-miR-210 validated targetsEFNA3NPTX1E2F3RAD52MNTHOXA1HOXA9FGFRL1CASP8PACVR1BBDNFPTPN1P4HBGPD1LISCUCOX10SDHD

Paper: PMC3238181
